Gene lists read by software from the paper's tables and supplementary files (Rummagene). Names were converted to human gene symbols, whatever the organism studied; row order is not kept.

Genes (7): IL12A, IL13, IL4, IL6, IL18, IL17A, IL10
Column: main.nxml--Gene
Caption: probes and primer sequences used in this study are shown in Tables 1 and **2**  Primer SequencesIL1βIL4IL6IL10IL12AIL13IL17IL18TNF-αIFN-γβ-actin

Paper: PMC6957823
